Paper: PMC12868064
Source: Rummagene, which extracts columns of genes from supplementary tables. Genes are given as human symbols even where the study used another organism, and not in the table's order.

Column: 394_2025_3878_MOESM1_ESM.docx-1-Gene
Genes (48): ACTB, AIM2, ATM, CASP1, CASP2, CASP4, CASP5, CASP8, CASP9, CCL2, CCL7, CCR1, CCR5, CDKN1A, CDKN1B, CDKN2A, CDKN2D, CXCL2, CXCL3, CXCL8, CXCR1, CXCR2, GAPDH, GSDMD, HPRT1, IFI16, IFNG, IL18, IL1B, IL6, IL6R, MAPK14, MYD88, NFKB1, NLRC4, NLRP1, NLRP12, NLRP3, NLRP6, NLRP7, P2RX7, SIRT1, TGFB1, TLR1, TLR2, TLR4, TLR8, TLR9
